Paper: PMC3460903
Gene lists read by software from the paper's tables and supplementary files (Rummagene). Names were converted to human gene symbols, whatever the organism studied; row order is not kept.

Column: pone.0046440.s001.xlsx-Periodontitis_unique_genes-Uniquely_expressed_genes_within_enriched_pathways_in_periodontitis-affected_gingival_tissues
Caption: and three lanes were used in the first sequencing and second sequencing run, respectively (**Table S1**)  Uniquely expressed genes within enriched pathways in periodontitis-affected and healthy gingival tissues. (XLSX)  Click here for additional data file
Genes (61): GRM8 AMHR2 WNT6 DMGDH TNFRSF4 GRIN1 IL22RA2 GRK7 CCL25 PPBP HTR1B CCL11 NTSR1 LHB CHRNA7 ACY3 ADRA1D CSF2 GABRA4 BHMT CCR10 IL17A HTR1F GLRA3 GLP1R GALR2 PF4 GLUD2 IL23R CACNG6 NMUR1 PRKCG CCL7 IL26 PIGR GRPR H2BC15 GPR83 WNT1 BMP8A ACTN2 HPD DBH CYP4A22 DDO CYP4A11 GRIK1 C8G TPO WNT9B AGXT MC4R CTNNA2 MPL GRM6 CACNA1F CD80 TH CCR3 GNG13 HRH4

Column: pone.0046440.s001.xlsx-Periodontitis_unique_genes-Unnamed_1
Genes (65): GRIN1 GPR83 ACY3 AMHR2 IL17A H3C6 WNT9B GRPR GRIK1 NTSR1 GRM6 HTR1B GABRA4 MC4R BMP8A CYP4A11 CYP4A22 TH CACNA1F HRH4 DDO DMGDH C8G ACTN2 GLRA3 IL26 GLP1R IL23R NMUR1 BHMT CCL25 WNT6 HPD CD80 MPL H2BC15 PRKCG CTNNA2 ADRA1D CCR3 AGXT TNFRSF4 GRM8 CCL11 IL22RA2 TPO CCL7 CCL23 PF4 GLUD2 CACNG6 HTR1F WNT1 DBH CHRNA7 GRK7 CCR10 TNFRSF13B LHB PIGR PPBP SSTR3 GNG13 GALR2 CSF2

Column: pone.0046440.s001.xlsx-Healthy_unique_genes-Uniquely_expressed_genes_within_enriched_pathways_in_healthy_gingival_tissues
Genes (16): NPFFR2 GRM1 TACR3 LDHC ADRB1 NPY1R ADH1B PDHA2 OPRK1 ATP2B3 GRID2 AANAT TUBA3E GABRA5 TPH1 GABBR2

Column: pone.0046440.s001.xlsx-Healthy_unique_genes-Unnamed_1
Genes (18): GRIN2B LDHC GABBR2 ATP2B3 TUBA3E TACR3 GABRA5 OPRK1 GRM1 ADRB1 NPY1R GRID2 NPBWR1 AANAT PDHA2 TPH1 NPFFR2 ADH1B

Column: pone.0046440.s002.xlsx-Differentially_expressed_genes-Full_list_of_all_significantly_differentially_expressed_genes_in_periodontitis-affected_and_healthy_gingival_tissues
Caption: 381 genes were upregulated, whereas 72 genes were shown to be down-regulated (Fig. 5, **Table S2**)  Full list of all significantly differentially expressed genes in periodontitis-affected and healthy gingival tissues. (XLSX)  Click here for additional data file
Genes (303): TMEM156 SAA1 DPYSL4 LURAP1L IRAK3 FCGR3B PIM2 MAGEA1 TAS1R3 C3 CXCL8 IL2RA DERL3 SPAG4 MMP13 ACAP1 VNN2 SAA2 EEF1A2 C1S CEACAM21 P2RY8 TYMS PLA2G2D IL10RA MUC4 HBB ENPP2 IRAG2 TNNC1 GRID2 RNF182 FCGR2A HAS2 MPEG1 FPR1 PNOC FBN2 PAGE2 TLN2 CR1 JCHAIN MS4A7 CSDC2 NCF4 MAGEC1 PI15 NOG CYTH4 CORO1A FAM20A MZB1 PTPRC PAX5 SAMSN1 CXCR5 SLC7A7 CHI3L2 CALN1 CTSS CD163 MYO18B MS4A1 CENPF MEF2C SLC1A1 BIRC3 XDH PAPPA IRF4 ZBP1 ODAM LOXL4 KRT2 FCRL1 MAGEA6 CLDN10 IKZF1 NUGGC IL16 MMP24 SFRP2 SLC7A11 HBA2 C4B SLA PLAT AMTN TDO2 PTPN7 LBP CXCR4 MYO1G ADAMTS5 CD22 CHST15 L1CAM ITGAL GLI2 EVI2B SIX4 RIMS4 ADGRG5 CDH2 CCL21 EAF2 MAGEA4 FKBP11 LTF HID1 ATP2A3 IL2RG TUBA3C SLC17A9 TMEM176B SEL1L3 SASH3 GBP5 PTP4A3 FCRL5 MMP7 ALOX15B SLC39A8 CD53 CYTIP TLX1 HBE1 FCGR2B LILRB1 CXCL12 HERPUD1 PRKCB FDCSP CPNE5 TGFB3 TNFRSF17 ITM2C ELFN2 TSPAN11 FABP4 LRRN1 SCAMP5 BHLHE41 RASSF6 TNNT1 POU2AF1 EGFL6 BMP4 MME TP53INP1 DCBLD2 OSGIN1 NCKAP1L SRGN ITGA8 CIBAR2 ST8SIA4 FOLR2 S100A7A HLA-DOB LYZ CXCL13 CD79B TLR10 COL15A1 RASGRF1 RPL10L CYP24A1 ACBD7 RAC2 BMP5 CYBA TXNDC11 MMP9 AMPD1 PIK3CG CD38 CIP2A FLNC LAIR1 IL19 RGS1 LAMB4 STAB1 SLAMF7 SLAMF6 KRT81 CD93 CD79A TAGAP TMEM176A HOXB13 C1QA ARHGAP25 LY9 LAMA1 HCLS1 MMP1 FAM20C ZNF215 GALNT16 CHST2 SELL ICAM2 DPEP1 P2RX1 PLXNC1 PCLO CD19 ARHGAP9 MEI1 CSF3 LAPTM5 DSC1 LILRB2 LUM RHOH SEMA3E BANK1 VAV1 LYVE1 VCAN SFRP4 CXCL6 KIF23 MAGEA8 NRCAM KCNA3 CD27 CCN4 CD180 ICAM3 CXCL5 CD14 HSH2D XBP1 CFI FYB1 HCK RGS4 JAK3 CD37 POSTN DCHS2 TMPRSS4 BEX1 CLMP ST6GAL1 PLCG2 TNFRSF13B FCRL3 KRT75 THEMIS2 GLCCI1 ADA2 PBK KCNN3 MAGEA12 LAX1 KYNU CYBB CSF2RB PPP1R16B ITGB2 ADGRF1 MAP4K1 CFH FBXW10 FCRL2 FCRLA PDZRN4 POU2F2 KRT19 PTPRN DDIT4L OLFML2B BTK ADGRE2 MAGEB2 HAPLN1 MMP3 TENT5C NCAM1 SELP ANKRD1 DOCK2 NDC80 PRR11 IL7R DHRS2 IKZF3 CXCL1 RCSD1 TNIP3 DCC MRGPRX3 KLHL6 ADAM28 BIN2 PRAME SEC11C RIPOR2 CFAP54

Column: pone.0046440.s002.xlsx-Differentially_expressed_genes-Unnamed_2
Genes (292): SFRP2 PAGE2 CCL18 IRAK3 SLC39A8 COL15A1 SASH3 RGS1 FCGR2A CXCL5 MS4A1 CSF3 VNN2 SLC1A1 BMP4 LILRA3 SFRP4 ADGRG5 TENT5C KRT19 CLDN10 TDO2 RASSF6 CSF2RB TNIP3 TAS1R3 KCNN3 RIMS4 LAIR1 LAPTM5 MS4A7 HCLS1 MMP1 TAGAP CTSS PCLO KRT75 LUM LAX1 P2RY8 SRGN BTK GLI2 SLA PLXNC1 ZBP1 NOG STAB1 TMEM176A FKBP11 CYBB CD37 SLAMF6 PTPN7 KYNU SAMSN1 CD163 CLMP CHI3L2 FCGR3B ITGAL PLA2G2D MYO1G KRT2 ENPP2 PPP1R16B ARHGAP25 PLCG2 RCSD1 ATP2A3 PAX5 ADGRE2 MAGEA4 MMP7 TMPRSS4 NRCAM CCL21 ADGRF1 IL16 CDH2 RGS4 MME CD27 IKZF3 ADAM28 MAGEA6 CXCL1 EVI2B TLR10 NCF4 VAV1 LYVE1 CALN1 HBE1 DCC SELP OSGIN1 AMPD1 JCHAIN CD19 SEMA3E ACBD7 FAM20A TNFRSF17 CYTH4 IL10RA CXCL8 CIP2A ALOX15B CYP24A1 KCNA3 TNNT1 DCBLD2 PAPPA ICAM2 IRAG2 MRGPRX3 TGFB3 SLAMF7 PRR11 HAS2 DPYSL4 MAGEB2 FCGR2B CPNE5 FCRL1 ELFN2 MAGEA1 IL19 CD14 DPEP1 P2RX1 LY9 XBP1 CFAP54 LURAP1L MEI1 HERPUD1 PDZRN4 LAMB4 TLX1 FOLR2 MAGEA12 CXCR5 RAC2 MAGEC1 SEL1L3 C1S HBA2 FCRLA MMP24 NCKAP1L C3 PIM2 SLC7A11 IRF4 SLC17A9 OLFML2B EAF2 BMP5 TP53INP1 IL2RA ITGA8 BEX1 ACAP1 SAA1 AMTN CFI PLAT LRRN1 HAPLN1 HOXB13 CXCL12 MMP3 CXCL13 PTP4A3 PI15 BANK1 ST8SIA4 NUGGC LTF EGFL6 POU2F2 CHST2 CEACAM21 FBN2 CXCL6 ADAMTS5 FDCSP CORO1A CYBA IL2RG FCRL2 DSC1 TLN2 GBP5 DCHS2 CXCR4 TUBA3C CD38 KRT81 RASGRF1 CD53 POU2AF1 IL7R ZNF215 NDC80 BIRC3 CD22 CD93 ARHGAP9 ICAM3 FABP4 PTPRC GALNT16 THEMIS2 HCK VCAN PNOC LOXL4 SIX4 CENPF ITGB2 ODAM EEF1A2 CD180 FCRL3 FCRL5 PIK3CG SPAG4 SCAMP5 PRKCB C1QA FYB1 SLC7A7 ADA2 L1CAM BHLHE41 FAM20C GLCCI1 TMEM176B PRAME CR1 FBXW10 POSTN ST6GAL1 MAGEA8 ITM2C TNNC1 CFH MUC4 LILRB2 GRID2 PTPRN RPL10L MEF2C CD79A BIN2 HID1 CCN4 LAMA1 MMP9 DHRS2 CYTIP ANKRD1 CHST15 TYMS RHOH SEC11C XDH MPEG1 PBK DOCK2 KIF23 CIBAR2 RIPOR2 TMEM156 MMP13 MAP4K1 CSDC2 CD79B TSPAN11 FPR1 LYZ FLNC DDIT4L TXNDC11 SAA2 DERL3 S100A7A KLHL6 LBP

Column: pone.0046440.s003.xlsx-Biological_process-Gene_Ontology_enrichment_analysis_Biological_process_of_differentially_expressed_genes
Caption: enrichment analysis regarding Molecular function and Cellular components are provided in the supplementary data (**Table S3**)  Gene Ontology enrichment analysis of differentially expressed genes. (XLSX)  Click here for additional data file
Genes (182): ITGA8 HAPLN1 ARHGAP9 PLCG2 ANKRD1 PIM2 VNN2 PRAME CD93 CR1 DCC CXCL1 CD37 CCL21 JCHAIN BMP4 HERPUD1 EEF1A2 BANK1 ADGRF1 FYB1 CDH2 CD22 IRAK3 IL7R MUC4 CXCL13 KYNU KRT19 ITGB2 P2RX1 FCRLA HCLS1 ICAM2 PLA2G2D LILRB2 ACAP1 PAX5 SFRP4 IRF4 CFI CYBB CSF3 CXCL6 MMP9 POSTN STAB1 CD79A TYMS IL16 ENPP2 RGS4 ARHGAP25 LYZ MS4A1 IL2RA RASGRF1 RGS1 CENPF POU2F2 DSC1 CHST2 LAMB4 SLC1A1 CD79B LAX1 HOXB13 CLDN10 IL19 NOG PLAT VCAN RHOH SCAMP5 LYVE1 C1QA TAGAP THEMIS2 P2RY8 CXCL8 TMEM176B TLN2 LY9 XBP1 BHLHE41 PIK3CG CD53 HID1 CYBA LAIR1 MRGPRX3 CCN4 DHRS2 CXCL5 VAV1 SLAMF7 IL2RG TLR10 CD180 CTSS MME GRID2 L1CAM LTF CYTH4 SELP BIRC3 PLXNC1 XDH NCF4 CXCR4 TGFB3 TP53INP1 CYP24A1 ALOX15B DOCK2 FABP4 MEF2C POU2AF1 RAC2 ICAM3 RIPOR2 C3 BEX1 FCGR2B LAMA1 PCLO CD14 DERL3 BMP5 NDC80 CD163 FCGR3B GLI2 ADGRE2 NRCAM SFRP2 DDIT4L FPR1 FCRL2 TNFRSF17 MMP3 CXCL12 SIX4 CYTIP KRT2 SAA1 DCHS2 TLX1 BTK PAPPA CORO1A MEI1 ST6GAL1 CSF2RB LBP MAP4K1 PTPRN TAS1R3 C1S RASSF6 ITGAL COL15A1 MS4A7 HCK PPP1R16B CFH TNNC1 CD19 CD38 PTPRC OSGIN1 AMTN DCBLD2 CXCR5 EGFL6 SEMA3E CD27 PRKCB SLC7A11 ADGRG5 PNOC

Column: pone.0046440.s003.xlsx-Biological_process-Unnamed_1
Genes (184): DDIT4L MMP3 BTK LAX1 CYBB TP53INP1 SEMA3E BMP5 PLCG2 CD14 ADGRG5 DOCK2 TNFRSF17 FCGR3B CD93 VAV1 ARHGAP9 IL2RA IL2RG LILRA3 MEI1 CXCL6 ANKRD1 DERL3 FPR1 CXCL8 OSGIN1 CD79B MRGPRX3 CD37 PTPRC KYNU CDH2 RASSF6 NRCAM SLC1A1 SLAMF7 PLAT POU2AF1 CD27 TLR10 CXCR5 CYBA RIPOR2 DHRS2 NOG DCC NDC80 SLC7A11 CENPF HOXB13 CR1 SAA1 CSF3 BANK1 BIRC3 IL19 TGFB3 BHLHE41 PPP1R16B CHST2 CLDN10 BEX1 CXCL13 HAPLN1 CFH CXCL5 LAIR1 SCAMP5 GRID2 LYVE1 CD22 SFRP2 CXCR4 LBP SELP RGS1 RAC2 P2RX1 ITGAL ITGA8 TAGAP RHOH DCBLD2 PAPPA POSTN STAB1 GLI2 CFI FCRL2 LAMB4 PIK3CG JCHAIN HID1 ITGB2 ADGRE2 RASGRF1 MAP4K1 ENPP2 IRAK3 MS4A1 MMP9 THEMIS2 CD19 DSC1 IL7R CYTIP CXCL12 AMTN CD180 C3 FYB1 CD53 LTF HERPUD1 ARHGAP25 COL15A1 XDH DCHS2 FABP4 MS4A7 KRT19 PCLO CD163 PRAME MME CD38 HCLS1 CYTH4 EEF1A2 LY9 L1CAM CSF2RB ICAM2 IL16 LYZ TLX1 ALOX15B XBP1 IRF4 CYP24A1 CCN4 CTSS PNOC FCRLA TNNC1 LILRB2 PTPRN POU2F2 HCK VCAN ICAM3 TYMS KRT2 CD79A ADGRF1 TLN2 PRKCB ACAP1 RGS4 CCL21 PLXNC1 CCL18 LAMA1 EGFL6 TAS1R3 TMEM176B SIX4 MEF2C NCF4 ST6GAL1 PAX5 PLA2G2D BMP4 CXCL1 SFRP4 CORO1A C1QA MUC4 P2RY8 PIM2 C1S FCGR2B VNN2

Column: pone.0046440.s003.xlsx-Molecular_function-Gene_Ontology_enrichment_analysis_Molecular_function_of_differentially_expressed_genes
Genes (210): FYB1 CALN1 GLCCI1 SPAG4 COL15A1 CD14 FCRL3 ACAP1 STAB1 XBP1 DOCK2 VAV1 PLXNC1 HID1 MEF2C ADGRG5 CXCL5 DCBLD2 DERL3 HOXB13 ITGAL ICAM2 CCN4 BMP5 C1S CORO1A LUM PTP4A3 MME FPR1 IL7R MRGPRX3 SLAMF6 SLAMF7 PDZRN4 TGFB3 SEMA3E LRRN1 HAPLN1 LAMB4 LOXL4 GRID2 HCLS1 FCRL2 FLNC CD79A IL19 EGFL6 KLHL6 PAPPA MMP13 RASGRF1 MS4A1 CD180 MAGEB2 SAMSN1 NDC80 KIF23 TLX1 KCNN3 SCAMP5 MMP9 CXCL6 TNNT1 EEF1A2 OSGIN1 HBE1 SLA CXCL13 CCL21 LAIR1 DSC1 C3 LILRB2 KRT19 CD19 IL10RA LAMA1 POU2AF1 HCK PCLO VCAN NCF4 BTK DCC CXCL12 CYP24A1 ATP2A3 CD93 FOLR2 MMP24 POSTN ADAMTS5 IL2RA PBK ADAM28 IL2RG MYO1G FBN2 CIP2A PTPN7 CSF3 ITGB2 EAF2 MAGEC1 PLCG2 ICAM3 CYBA CXCR4 IRAK3 RHOH MMP7 L1CAM FABP4 IRF4 TNFRSF17 TNNC1 PPP1R16B RASSF6 MUC4 TLR10 LYVE1 RAC2 ITGA8 CD27 HBA2 SELP FAM20C CD163 CXCL1 PNOC CR1 LYZ PIM2 CLDN10 CYTIP PAX5 PLAT ADGRE2 CXCL8 RGS1 FCRL1 PTPRC GLI2 BIN2 CXCR5 TMPRSS4 LTF LAX1 CD38 ARHGAP9 MS4A7 SRGN CENPF PTPRN LBP DPEP1 FCGR3B TDO2 NRCAM ADGRF1 IL16 CD79B MAGEA4 PRAME CTSS ADA2 BIRC3 CYBB FCRL5 MAP4K1 PIK3CG KCNA3 FCGR2B ELFN2 P2RY8 SFRP4 ENPP2 SFRP2 S100A7A KRT81 TLN2 DCHS2 KRT2 P2RX1 CSDC2 FCGR2A BMP4 PLA2G2D AMTN PRKCB KYNU LY9 TAS1R3 CDH2 CFI SEC11C ANKRD1 MMP3 MAGEA6 MMP1 IKZF3 CSF2RB HERPUD1 NOG CD22 SLC1A1 GALNT16 RGS4 SAA1

Column: pone.0046440.s003.xlsx-Molecular_function-Unnamed_1
Genes (212): RASGRF1 SEC11C CXCL13 ARHGAP9 CYTIP AMTN KRT81 ADAMTS5 CCN4 CXCL6 FABP4 ATP2A3 LYVE1 BTK RGS1 ENPP2 HBE1 FLNC HERPUD1 MMP1 GLI2 KRT19 KYNU LAX1 P2RY8 FCGR2A PLAT NOG MEF2C HOXB13 IL10RA KCNA3 TLR10 MME CXCL8 LAMA1 PRKCB FCRL3 PIK3CG SEMA3E RGS4 LOXL4 CD14 CORO1A SLAMF6 CXCL1 MS4A1 ELFN2 KLHL6 ADGRE2 CXCL5 CSF3 TNNC1 PPP1R16B PTPN7 FAM20C PAX5 ADA2 FCRL5 LRRN1 GLCCI1 TNNT1 TLN2 TNFRSF17 C3 FCGR2B PLCG2 MMP9 CD180 HID1 EEF1A2 CFI P2RX1 FYB1 MUC4 POU2AF1 CXCR4 PTPRN CYBB BIRC3 C1S IL19 PNOC PTP4A3 NRCAM CD163 ADGRF1 ANKRD1 LBP RHOH IL2RA LILRA3 TMPRSS4 CD93 ICAM3 MMP7 SFRP2 MAGEC1 MAGEA6 TGFB3 KIF23 MMP24 CD19 TDO2 CSDC2 LAIR1 IKZF3 CD79A BMP5 EGFL6 S100A7A SFRP4 VCAN PBK BMP4 PDZRN4 SLA MAGEA4 LILRB2 FCRL2 POSTN IL16 MMP3 ITGA8 PLA2G2D CDH2 EAF2 CLDN10 ITGB2 DPEP1 DOCK2 FCGR3B FOLR2 CD27 CSF2RB DCBLD2 MAGEB2 CYBA ADAM28 FBN2 GALNT16 PLXNC1 SCAMP5 ACAP1 TLX1 SLAMF7 IRAK3 BIN2 SAA1 SAMSN1 SPAG4 FCRL1 PCLO KRT2 CD38 DCC IRF4 MAP4K1 ITGAL MRGPRX3 SLC1A1 CIP2A HBA2 XBP1 LUM DSC1 CALN1 OSGIN1 PRAME IL7R GRID2 LAMB4 SRGN TAS1R3 NCF4 FPR1 DCHS2 LY9 CXCR5 CENPF ICAM2 VAV1 CCL18 IL2RG MMP13 DERL3 CYP24A1 KCNN3 HAPLN1 LYZ MYO1G RASSF6 CD22 ADGRG5 RAC2 CR1 PIM2 MS4A7 PAPPA CCL21 CTSS STAB1 LTF HCLS1 PTPRC L1CAM NDC80 COL15A1 HCK CD79B SELP CXCL12

Column: pone.0046440.s003.xlsx-Cellular_component-Gene_Ontology_enrichment_analysis_Cellular_component_of_differentially_expressed_genes
Genes (200): FAM20C MPEG1 PTPRC SLC7A7 LAMA1 CSF3 MZB1 CXCL1 TGFB3 SLC1A1 CD27 PTP4A3 CDH2 TAS1R3 MAGEA1 CFH SLC39A8 CFI BMP4 FCRL2 CXCL8 CORO1A PLCG2 CCN4 DCBLD2 LAX1 CD53 HCK SLAMF6 FCGR2A IL19 DCC PI15 LYZ C3 RASGRF1 CD180 CEACAM21 CD19 ADAMTS5 CXCL12 TMEM156 IL2RA TSPAN11 SAA1 ITM2C P2RX1 CXCL6 RGS1 LTF FPR1 TNFRSF17 LOXL4 BMP5 PLXNC1 MMP9 TXNDC11 CXCL13 FBN2 POSTN KCNA3 ITGB2 HCLS1 NCKAP1L TMPRSS4 LAPTM5 CD79B CYBB PTPRN PRAME HAPLN1 OLFML2B ATP2A3 SFRP4 IRAG2 FCRLA GBP5 LRRN1 FCRL1 MS4A7 CTSS COL15A1 LBP PLAT FLNC ADA2 LILRB2 SFRP2 ICAM2 FOLR2 CD37 GALNT16 ST6GAL1 FCRL3 DPEP1 ADGRG5 KRT19 ST8SIA4 HID1 AMTN SCAMP5 CLDN10 SEC11C SEMA3E SRGN JCHAIN ITGAL RIMS4 CIP2A L1CAM LAMB4 TLN2 ELFN2 CD22 ADAM28 CYP24A1 IL10RA CXCR5 HAS2 RHOH HERPUD1 C1QA DSC1 LUM EVI2B CD79A C1S TMEM176A ITGA8 MMP1 ADGRF1 PLA2G2D LYVE1 CHST2 IL2RG PPP1R16B PAPPA NOG CCL21 CXCL5 SLC17A9 GRID2 MMP24 KCNN3 IL7R TLR10 FAM20A SLAMF7 LAIR1 SPAG4 SEL1L3 CD38 STAB1 CHST15 PRKCB SLC7A11 MMP3 IL16 MRGPRX3 P2RY8 CYBA PCLO DERL3 LY9 FCRL5 ADGRE2 CSF2RB DOCK2 TMEM176B VNN2 NRCAM VCAN ENPP2 EGFL6 FCGR2B CLMP CHI3L2 BTK MMP13 NCF4 FDCSP CR1 FKBP11 CXCR4 FCGR3B CALN1 SELP CD163 PNOC CD14 DCHS2 MME VAV1 MUC4 BIRC3 ICAM3 ODAM MS4A1 MMP7 CD93

Column: pone.0046440.s003.xlsx-Cellular_component-Unnamed_1
Genes (201): MS4A1 SFRP4 HCLS1 ENPP2 MRGPRX3 VAV1 FBN2 ADAM28 POSTN LYVE1 TMEM156 CD163 PRKCB CEACAM21 CCL21 TMEM176A PI15 ELFN2 CDH2 MMP13 TNFRSF17 PTPRN PPP1R16B TAS1R3 PLA2G2D ADA2 CFI SLC1A1 ADGRF1 NCF4 BMP5 CD37 RHOH LTF CYBB CXCL1 CD180 LAPTM5 ST6GAL1 EVI2B CALN1 CTSS LBP MMP3 ITGA8 CHST15 AMTN CCL18 MPEG1 IL10RA LAMB4 HAS2 DCBLD2 LUM BMP4 MMP9 ADAMTS5 RASGRF1 PCLO FDCSP MUC4 MS4A7 LAMA1 VNN2 SFRP2 PAPPA ADGRE2 NRCAM P2RY8 PLXNC1 DCC FCRL2 ODAM NCKAP1L LILRB2 KRT19 PLCG2 LILRA3 CCN4 CD19 HID1 FAM20A LY9 TGFB3 CXCL6 SLC7A11 CD79A RIMS4 OLFML2B CHST2 SLAMF7 FPR1 MMP7 BIRC3 KCNN3 P2RX1 ATP2A3 KCNA3 FKBP11 PTPRC CXCR5 MME DERL3 CSF2RB SCAMP5 SLC7A7 FAM20C FCRLA SEMA3E FCRL5 IL7R FLNC IL16 IL19 CD93 FCRL3 VCAN TLR10 BTK ITGB2 CLMP CD14 CXCL13 COL15A1 ADGRG5 CD38 RGS1 DPEP1 SPAG4 CD53 ICAM3 MAGEA1 C1S LAIR1 L1CAM IL2RA CIP2A NOG FCRL1 CXCL8 DOCK2 TMEM176B FCGR2B SAA1 CORO1A JCHAIN PTP4A3 CYBA CSF3 MMP24 FCGR3B ICAM2 HCK LRRN1 SEC11C IRAG2 HERPUD1 CYP24A1 LYZ MMP1 SLAMF6 CHI3L2 SLC17A9 GALNT16 TLN2 CD27 PNOC DSC1 CD79B TMPRSS4 ST8SIA4 CXCL5 SEL1L3 GBP5 CXCL12 HAPLN1 C1QA EGFL6 PLAT ITM2C SLC39A8 PRAME FOLR2 CD22 TXNDC11 C3 ITGAL CXCR4 LAX1 TSPAN11 FCGR2A CR1 CLDN10 CFH SRGN GRID2 STAB1 SELP IL2RG DCHS2 LOXL4

Column: pone.0046440.pdf-6-Unnamed_0
Genes (43): CD38 JCHAIN IRF4 CD79B SLAMF7 FCRL2 TNFRSF17 MZB1 KCNA3 CEACAM21 POU2AF1 MEI1 P2RX1 TAS1R3 AMPD1 ST6GAL1 TMEM156 LTF PIM2 NUGGC ZBP1 FCRLA CD79A SPAG4 CD27 DERL3 DPEP1 KCNN3 LY9 CPNE5 LBP IRAG2 LAX1 SLC17A9 CIBAR2 PNOC MMP7 FCRL5 CFAP54 FCRL1 TENT5C DCC CD19

Column: pone.0046440.pdf-6-Unnamed_2
Genes (43): FCRL2 CEACAM21 KCNA3 NUGGC TMEM156 CD79A TNFRSF17 LBP DPEP1 AMPD1 CD19 FCRLA SPAG4 FCRL5 ST6GAL1 CD79B ZBP1 SLAMF7 TAS1R3 CD38 PNOC LTF MEI1 LILRA3 TENT5C MMP7 PIM2 LAX1 FCRL1 SLC17A9 CIBAR2 KCNN3 IRF4 CFAP54 CPNE5 JCHAIN IRAG2 CD27 DERL3 DCC LY9 POU2AF1 P2RX1
